Paper: PMC7361346
Gene lists read by software from the paper's tables and supplementary files (Rummagene). Names were converted to human gene symbols, whatever the organism studied; row order is not kept.

Column: JMV-93-760-s001.docx-0-Antigen
Genes (19): CD7, CXCR3, CD5, CD28, CD14, PTPRC, CD27, KLRB1, CD38, IL7R, CD22, CCR6, CXCR5, CCR5, CD19, CCR4, CD4, CD24, IL3RA
